Paper: PMC6113370
Source: Rummagene, which extracts columns of genes from supplementary tables. Genes are given as human symbols even where the study used another organism, and not in the table's order.

Column: Data_Sheet_2.xlsx-Sheet1-Unnamed_0
Caption: Supplementary Datasheet **2**  Click here for additional data file
Genes (8): FLG IVL KRT1 KRT10 KRT14 KRT4 KRTDAP TGM1

Column: fnmol-11-00277.nxml--Gene
Caption: Table **1**  RNA-Seq data of the main sensory neuronal markers expression in transcripts per million (TPM)LDHBMDKTHCACNA1ANTRK1NTRK2NTRK3RETG-protein coupled receptors and associated proteinsGNB4GNA14MRGPRDMRGPRX1NPY1RGALR1LPAR3RGS8GPR35LPAR5SSTR2PTGDRBDKRB1BDKRB2CNR1CNR2Hox genes transcription factors involved in anteroposterior axis developmentHOXA6HOXA7HOXA9HOXA10HOXB3HOXB5HOXB6HOXB7HOXC6HOXC8HOXC9HOXC10HOXD8HOXD9HOXD10Ligand and voltage gated ion channelsP2RX3SCN8ASCN11ATRPM8TRPA1TRPV1GRIK1KCNH6KCNF1TRPC3CACNA1ITransporters and channel interacting proteinsCHRNB2KCNIP2PIEZO2SCN3BSLC37A1SLC4A11SLC17A8Growth factors, matrix and glycoproteins, semaphorins, and cytokine receptors and modulatorsCADM1CD55GFRA2NELL1Synaptic vesicle proteins and associated proteinsSYNPRSYT7NRSN1SYT9NPTX2ARHGAP26Membrane, structural, and Rho/Rac proteinsRASGRP1PRPHRAB27BTUBA1ACDH9Neuropeptides and cytokinesTAC1CALCBADCYAP1Transcription factors, mRNA-binding proteins and transcription related and splicing factorsLDB2CELF6RUNX1MYT1PAQR5Kinases, phosphatases, proteases, Mmps, phosphodiesterases and other enzymes and enzyme inhibitorsPLCB3CAMK2APLCXD3DGKIHS6ST2RNF182PDE11ATypical fibroblast expressed genes (Schwartzentruber et al., 2017)CD63RPLP1MSNVIMITGB1
Genes (92): ADCYAP1 ARHGAP26 BDKRB1 BDKRB2 CACNA1A CACNA1I CADM1 CALCB CAMK2A CD55 CD63 CDH9 CELF6 CHRNB2 CNR1 CNR2 DGKI GALR1 GFRA2 GNA14 GNB4 GPR35 GRIK1 HOXA10 HOXA6 HOXA7 HOXA9 HOXB3 HOXB5 HOXB6 HOXB7 HOXC10 HOXC6 HOXC8 HOXC9 HOXD10 HOXD8 HOXD9 HS6ST2 ITGB1 KCNF1 KCNH6 KCNIP2 LDB2 LDHB LPAR3 LPAR5 MDK MRGPRD MRGPRX1 MSN MYT1 NELL1 NPTX2 NPY1R NRSN1 NTRK1 NTRK2 NTRK3 P2RX3 PAQR5 PDE11A PIEZO2 PLCB3 PLCXD3 PRPH PTGDR RAB27B RASGRP1 RET RGS8 RNF182 RPLP1 RUNX1 SCN11A SCN3B SCN8A SLC17A8 SLC37A1 SLC4A11 SSTR2 SYNPR SYT7 SYT9 TAC1 TH TRPA1 TRPC3 TRPM8 TRPV1 TUBA1A VIM
